Source: Rummagene, which extracts columns of genes from supplementary tables. Genes are given as human symbols even where the study used another organism, and not in the table's order.

Genes (6): WDR12 NEK6 ZNF22 NIPA2 RARRES2 CHRNA1
Column: ijms-25-12807.nxml-Table_1-Gene_Symbol

Paper: PMC11640839
